Gene lists read by software from the paper's tables and supplementary files (Rummagene). Names were converted to human gene symbols, whatever the organism studied; row order is not kept.

Genes (10): ALDH9A1 ARFGAP1 GSR KIF11 NAMPT NONO NQO2 PCM1 PUF60 SEC23A
Column: molecules-27-05175.nxml--Gene
Caption: checking, 10 of the 34 proteins were selected as potential binding proteins of HCQ (**Table 1**)  The representative potential binding proteins of HCQNQO2GSRNAMPTKIF11ALDH9A1SEC23APUF60PCM1NONOARFGAP1

Paper: PMC9416215
